Paper: PMC12365779
Gene lists read by software from the paper's tables and supplementary files (Rummagene). Names were converted to human gene symbols, whatever the organism studied; row order is not kept.

Column: REP-24-0467.nxml-Table_3-Genomic_feature
Genes (12): STMN3 GPR78 CD7 ONECUT3 FNDC3B CSMD1 SAMD8 BEND7 PLPP2 PLAC8L1 CDH4 ANKLE2

Column: REP-24-0467.nxml-Table_4-Genomic_feature
Genes (6): PGS1 ONECUT3 EPHA6 GPR78 ZFP57 SLC7A5
